Paper: PMC12507577
Gene lists read by software from the paper's tables and supplementary files (Rummagene). Names were converted to human gene symbols, whatever the organism studied; row order is not kept.

Column: DataSheet3.csv--CHEA
Genes (32): CCND1, CDX2, CREB1, CREM, DMRT1, E2F1, E2F4, EP300, ERG, FLI1, HNF4A, MYC, PDX1, PPARD, RAD21, RUNX1, SALL4, SIN3A, SIN3B, SOX9, SPI1, SRF, SRY, STAT1, TAF7L, TCF3, TET1, TFAP2A, TFCP2L1, TP53, TP63, ZIC3

Column: DataSheet3.csv--GTRD
Genes (423): AFF1, AFF4, AGO1, AGO2, AHR, APOBEC3B, APP, AR, ARID1A, ARID1B, ARID2, ARID4B, ARNT, ASH1L, ASH2L, ATF1, ATF2, ATRX, BACH1, BCL11B, BCL3, BCL6, BCOR, BICRA, BMAL1, BMI1, BRCA1, BRD2, BRD3, BRD4, BRD9, BRPF3, CAT, CBFB, CBX1, CCNT2, CDK7, CDK8, CDK9, CDKN1B, CEBPD, CHD1, CHD2, CHD7, CHD8, CIITA, CLOCK, CNOT3, CREB1, CREBBP, CREM, CRTC2, CTCF, CTCFL, CTNNB1, CXXC1, CXXC4, DCP1A, DDX5, DMC1, DNMT3B, DPF2, DRAP1, DTL, E2F1, E2F3, E2F4, E2F6, E2F7, E2F8, E4F1, EBF1, EBNA1BP2, EED, EGR1, EGR2, EGR3, ELF1, ELF3, ELK3, ELL2, EP300, EP400, ERG, ESR1, ETS1, ETV1, ETV2, ETV4, ETV5, EZH2, FANCD2, FGFR1, FIP1L1, FLI1, FOS, FOSL2, FOXA1, FOXA2, FOXM1, FOXN3, FOXO1, FOXO3, FOXP1, FUS, GABPA, GABPB1, GATA1, GATA2, GATA3, GATA4, GATAD1, GATAD2A, GATAD2B, GFI1, GLI2, GLI3, GLIS1, GLIS3, GRHL2, GRHL3, GTF2F1, GTF3C2, GTF3C5, H2AZ1, HCFC1, HDAC1, HDAC2, HDGFL3, HEXIM1, HEY1, HEYL, HIF1A, HIF3A, HINFP, HIRA, HMG20B, HMGB1, HNF1B, HNF4A, HNRNPC, HNRNPL, HNRNPLL, HOXA5, HOXA6, ID1, IKZF1, ILF3, INTS11, INTS12, INTS13, IRF1, IRF3, IRF4, ISL1, IVNS1ABP, JMJD6, JUN, JUNB, JUND, KAT7, KDM1A, KDM2B, KDM3A, KDM4A, KDM4C, KDM5B, KDM5C, KDM6B, KLF1, KLF11, KLF16, KLF4, KLF5, KLF6, KLF9, KMT2A, KMT2B, L3MBTL2, LDB1, LEF1, LEO1, LIN9, LMNA, LMNB1, LMO1, LYL1, MAX, MAZ, MBD3, MBD4, MBL2, ME3, MECOM, MED12, MED26, METTL3, MITF, MLLT1, MLLT3, MLXIP, MNT, MSC, MXD4, MXI1, MYB, MYC, MYCN, MYOD1, MYOG, NANOG, NCAPH2, NCOA1, NCOR1, NCOR2, NELFA, NELFE, NEUROD1, NEUROG2, NFATC1, NFE2, NFKB1, NFKB2, NFRKB, NFYA, NFYB, NFYC, NIPBL, NONO, NOTCH1, NR2F1, NR2F2, NR2F6, NR3C1, NR5A2, NRF1, OGG1, OLIG2, ONECUT2, OR2M7, OTX2, OVOL2, PATZ1, PAX2, PAX5, PBX1, PBX3, PCBP1, PCF11, PDX1, PEX2, PGR, PHF5A, PHF8, PHOX2B, PIAS1, PKNOX1, PMEPA1, PML, POU5F1, PPARG, PRDM10, PRDM14, PRDM9, PRMT1, PRPF4, PTBP1, PTEN, RAD21, RAG2, RARA, RARG, RB1, RBAK, RBBP4, RBBP5, RBFOX2, RBL2, RBM22, RBM25, RBM39, RBPJ, RCOR1, REL, RELA, RELB, REST, RFX1, RFX2, RFX5, RING1, RNF2, RORC, RUNX1, RUNX1T1, RUNX2, RUNX3, RXRA, SAFB, SAP130, SAP30, SFPQ, SIN3A, SLC30A9, SMAD1, SMAD2, SMAD3, SMAD4, SMARCA1, SMARCA2, SMARCA4, SMARCB1, SMARCC1, SMC1A, SMC3, SNAI2, SOX17, SOX2, SOX4, SP1, SP2, SP4, SP5, SPI1, SREBF2, SRF, SRSF1, SRSF3, SRSF7, SS18, SSRP1, SSU72, STAG1, STAG2, STAT1, STAT2, STAT3, STAT5A, STAT5B, SUMO2, SUPT5H, SUPT6H, SUZ12, TAF1, TAF15, TAF3, TAL1, TBP, TCF12, TCF3, TCF4, TCF7L1, TEAD1, TEAD4, TET2, TFAP2A, TFAP2C, TFAP4, THRB, TP53, TP53BP1, TP63, TP73, TRIM24, TRIM28, TRPS1, U2AF1, U2AF2, UBP1, UBTF, USF1, USF2, VDR, VEZF1, WDR5, WT1, XBP1, XRCC5, YAP1, YY1, ZBTB14, ZBTB17, ZBTB18, ZBTB24, ZBTB26, ZBTB33, ZBTB48, ZBTB6, ZBTB7A, ZBTB7B, ZBTB8A, ZC3H8, ZEB1, ZEB2, ZFP36, ZFP42, ZFP64, ZFP69B, ZFX, ZHX2, ZIC2, ZIC5, ZMYM3, ZNF121, ZNF143, ZNF184, ZNF263, ZNF3, ZNF316, ZNF320, ZNF335, ZNF341, ZNF350, ZNF366, ZNF384, ZNF395, ZNF467, ZNF639, ZNF687, ZNF770, ZNF792, ZNF83, ZSCAN9

Column: DataSheet3.csv--ENCODE
Genes (116): ARID3A, BACH1, BCL3, BHLHE40, BRCA1, CBX3, CCNT2, CEBPB, CEBPD, CHD1, CHD2, CHD7, CREB1, CTCF, CTCFL, CUX1, E2F4, E2F6, EBF1, EGR1, ELF1, ELK1, ELK4, EP300, ESR1, ETS1, EZH2, FOS, FOSL2, FOXA1, FOXA2, FOXM1, FOXP2, GABPA, GATA1, GATA3, GTF2F1, H2AZ1, HCFC1, HDAC1, HDAC2, HDAC6, HMGN3, IRF3, IRF4, JUN, JUND, KAT2A, KDM1A, KDM4A, KDM5A, KDM5B, MAFK, MAX, MAZ, MBD4, MTA3, MXI1, MYBL2, MYC, MYOG, NANOG, NELFE, NFYA, NFYB, NR2F2, NRF1, PAX5, PHF8, PML, POLR2A, POU2F2, RAD21, RBBP5, RCOR1, RELA, REST, RFX5, RUNX3, RXRA, SAP30, SETDB1, SIN3A, SIRT6, SMARCB1, SMC3, SP1, SP2, SP4, SPI1, STAT1, STAT3, STAT5A, SUZ12, TAF1, TAF7, TAL1, TBL1XR1, TBP, TCF12, TCF3, TCF7L2, TEAD4, TRIM28, UBTF, USF2, WRNIP1, YY1, ZBTB7A, ZC3H11A, ZEB1, ZKSCAN1, ZMIZ1, ZNF143, ZNF263, ZNF384

Column: DataSheet3.csv--ChIP_Atlas
Genes (292): AFF1, AR, ARID1A, ARID2, ARID4A, ARID4B, ASCL1, ASCL2, ASPSCR1, ATF4, BAHCC1, BCL11B, BCL3, BCOR, BCORL1, BMI1, BRD2, BRD4, BRD7, BRD9, BRPF3, CBFB, CBX3, CCNT2, CDK8, CDK9, CDKN1B, CDYL2, CEBPA, CEBPB, CEBPD, CEBPG, CHD2, CHD8, CIC, CNOT3, CPSF2, CPSF4, CREB1, CREBBP, CRTC2, CTCF, CTCFL, DCP2, DMAP1, DRAP1, E2F1, E2F4, E2F6, EGR1, EGR2, ELF1, EP300, EP400, ERG, ESR1, ETS1, ETV1, ETV5, ETV6, EZH2, FEZF1, FGFR1, FLI1, FOS, FOSL2, FOXA1, FOXA2, FOXL2, FOXO1, FOXP1, GABPA, GABPB1, GATA1, GATA2, GATA3, GATAD1, GLIS1, GLIS2, GMEB1, GRHL2, GRHL3, GTF2E2, HDAC1, HDAC2, HMG20B, HMGN3, HNF1B, HNRNPC, HNRNPLL, HOXA3, HOXA4, HOXA6, HOXB13, ING2, INTS12, INTS13, JADE3, JUN, KAT6A, KAT6B, KDM1A, KDM2A, KDM2B, KDM4A, KDM4C, KDM5B, KDM6A, KLF1, KLF11, KLF12, KLF14, KLF16, KLF17, KLF3, KLF5, KLF8, KLF9, KMT2A, KMT2B, KMT2C, KMT2D, L3MBTL2, LIN54, LIN9, LYL1, MAX, MAZ, MEAF6, MED1, MED12, MGA, MITF, MNT, MNX1, MTOR, MXD1, MXD4, MXI1, MYB, MYC, MYCN, MYOCD, MYOD1, MZF1, NABP2, NANOG, NCBP1, NELFA, NELFCD, NELFE, NEUROD1, NFKB2, NFYA, NFYB, NFYC, NIPBL, NKRF, NR0B2, NR3C1, NRF1, NRL, OGT, PATZ1, PAX5, PDS5A, PGR, PHF21A, PHF8, PKNOX1, POLR2C, POU2AF1, POU2F1, PRDM10, PROSER1, QSER1, RAD21, RAG2, RBBP7, RBFOX2, RBM25, RBPJ, RCOR1, RELA, RELB, REST, RFX1, RFX5, RFXAP, RNF2, RORC, RUNX1, RUNX2, RUNX3, RUVBL2, SAFB, SAP130, SAP30, SCRT2, SIN3A, SMAD3, SMAD4, SMARCA4, SMARCC1, SMC1A, SMC3, SNAI2, SP1, SP2, SP3, SP7, SPEN, SPI1, SREBF2, SS18, SS18L1, STAG1, STAG2, STAT1, STAT3, STAT5A, SUMO2, SUPT5H, SUZ12, TAF1, TAF3, TAF9B, TBP, TCF12, TCF7, TET2, TFAP2A, TFAP2B, TFAP2C, TFDP2, THAP9, TIGD6, TOX4, TP63, TRIM28, TWIST1, USP7, VEZF1, WAS, WDR5, YWHAZ, YY1, ZBED4, ZBTB10, ZBTB20, ZBTB25, ZBTB38, ZBTB48, ZBTB7A, ZBTB7B, ZFHX2, ZFP2, ZFP37, ZFP69B, ZFP91, ZFX, ZFY, ZGPAT, ZMYM3, ZNF121, ZNF142, ZNF189, ZNF213, ZNF225, ZNF263, ZNF280B, ZNF335, ZNF350, ZNF394, ZNF395, ZNF441, ZNF501, ZNF524, ZNF600, ZNF605, ZNF629, ZNF660, ZNF692, ZNF704, ZNF71, ZNF711, ZNF772, ZNF777, ZNF883, ZNF891, ZNF92, ZXDB

Column: DataSheet3.csv--intersection
Genes (8): CREB1, E2F4, EP300, MYC, RAD21, SIN3A, SPI1, STAT1
